Paper: PMC7335429
Gene lists read by software from the paper's tables and supplementary files (Rummagene). Names were converted to human gene symbols, whatever the organism studied; row order is not kept.

Column: v1.xml-Table_2-Gene
Genes (5): GSDMA, GSDMB, ORMDL3, PGAP3, ZPBP2
